Source: Rummagene, which extracts columns of genes from supplementary tables. Genes are given as human symbols even where the study used another organism, and not in the table's order.

Genes (30): AAK1, ABL1, AKT1, AMPH, ANK2, CACNA1A, CAMK2A, CSNK1D, DNM1, FYN, GRK2, GSK3B, MAP1B, MAPK1, MAPK3, MAPT, MBP, MTOR, PACSIN1, PRKAA1, PRKCB, PRKCD, PRKCE, ROCK1, SGIP1, SHANK3, SLC1A2, SPTAN1, SRC, SYN1
Column: supplementary_tables_final_bbab510.xlsx-Supplementary_Table_8-Unnamed_18; supplementary_tables_final_bbab510.xlsx-Supplementary_Table_8-Unnamed_19
Caption: select ‘Other’ for data input. The input format for this option is explained in **Supplementary Table 1A**  Click here for additional data file

Genes (15): CTNNB1, FSCN1, GJA1, GRIN2A, ITPR1, MAP4, MAPK1, MAPK3, MARCKS, PAK2, PDK1, RYR2, SLC12A2, SYN1, TH
Column: supplementary_tables_final_bbab510.xlsx-Supplementary_Table_10-Unnamed_15
Caption: select ‘Other’ for data input. The input format for this option is explained in **Supplementary Table 1A**  Click here for additional data file

Genes (89): ARHGAP12, BNIP3L, BSN, CAMK2A, CAP1, CCDC88A, CDK16, COPS3, CRMP1, CTNNB1, CTNND1, CTNND2, DPYSL2, DPYSL5, EEF2, EIF4B, FSCN1, FXYD1, GAB2, GAP43, GAPVD1, GJA1, GPHN, GRIN2A, GRIN2B, GRK2, GSK3B, HDAC5, HOMER3, IRS2, ITPR1, KCNB1, KCNMA1, KIF3A, KIFAP3, KLC1, KSR1, KSR2, MAP1B, MAP2K4, MAP4, MAPK1, MAPK3, MARCKS, MECP2, MFF, MYO5A, NDEL1, NEDD4L, NEFM, NLGN2, NSFL1C, PACSIN1, PDCD4, PDE4B, PDHA1, PDK1, PDLIM4, PEA15, PI4K2A, PIKFYVE, PPM1H, PPP1R1B, PPP2R5D, PRKCA, PRKCD, PRKCE, PRKD1, PSEN1, PSMD11, PTK2, PTPRA, RASGRP2, RYR2, SIK3, SLC12A2, SMPD3, SQSTM1, SRGAP3, STMN1, STMN2, STUB1, STX7, SV2A, SYN1, TH, USP20, USP8, VPS35
Column: supplementary_tables_final_bbab510.xlsx-Supplementary_Table_11-Unnamed_13
Caption: select ‘Other’ for data input. The input format for this option is explained in **Supplementary Table 1A**  Click here for additional data file

Paper: PMC8787428
